Paper: PMC9582124
Gene lists read by software from the paper's tables and supplementary files (Rummagene). Names were converted to human gene symbols, whatever the organism studied; row order is not kept.

Column: DataSheet1.docx-0-Gene_Symbol
Caption: Click here for additional data file
Genes (21): UPK1A UPK3A FOXA1 UPK2 ELF3 PTHLH KRT4 UPK1B FZD1 SPINK5 KRT3 FZD2 FOXA2 DMBT1 BARX1 SIX1 EHF ID3 DHRS9 PPARG NEUROG3

Column: DataSheet1.docx-1-Correlated_Gene
Caption: Click here for additional data file
Genes (188): MALL LIMA1 C4BPB ALDH1L1 CLCA1 SPINK4 HEPACAM2 LRRC19 B3GNT7 GBA3 C4BPA CAP1 ADTRP SCNN1B TMEM37 TEX11 MS4A12 DGKA BEST2 SYTL5 CA2 DUOX2 CYP2C18 CPM NXPE4 INSC NXPE1 EMP1 PKIB FRMD3 TRIM40 PLCE1 ATOSB CHGA ABHD3 XDH SLC41A2 GCG CDKN1A REP15 SLC6A14 ARL14 MYPN B4GALNT2 PIGR FABP2 LDHD VNN1 BAK1 MXD1 PAPSS2 BTNL3 HHLA2 C1QTNF12 VSIG2 SPINK5 SDCBP2 TMEM253 UGT1A10 TSPAN1 OTOP2 RHBDL2 USP2 KRT20 SLC30A10 CTSE RHOC CEACAM7 BCL2L15 BCAS1 TMIGD1 SLC28A2 ITLN1 TNFRSF17 MUC4 CLDN8 CIDEC EDN3 DNASE1L3 TPK1 PTPRH IL1R2 GPR15 PLA2G2A SIRAL1 HSD17B2 SLC26A3 REG4 ENTPD8 BRINP3 BCL10 CHST5 COL17A1 SLC44A4 CCL28 UGT2B15 ETHE1 SACK1A ALPI MUC2 LGR4 FCGBP AKR1B10 SIAE AHCYL2 ACER3 GPA33 BARX2 ST3GAL4 CLDN23 F3 SLC51B CASP10 PYY FER1L6 GSKIP AKR1B15 PLAC8 MT1M MADCAM1 SERPINB7 BTNL8 SULT1B1 LGALS3 ITM2C CA1 GUCA2B TNIP3 ASPG FAM177B ADH1C GPAT3 RIOK3 BMP2 PI3 ST6GALNAC6 CLCA4 ADM MMP28 CLINT1 CD55 B3GALT1 SI IL18 CASP5 DAPP1 IFNGR1 CA7 PRR5L GDPD2 SLC4A4 GCNT3 CA4 SMPDL3A TPSG1 KLF4 CWH43 ENKUR ADGRF1 SEMA6D CCDC68 P3H2 F2RL1 RHOF CEACAM1 HPGD GDPD3 CD177 ZG16 PADI2 SQOR GPT SPPL2A CPNE5 B3GALT5 ABCB11 AQP8 DUOXA2 CNNM4 MOB3B STYK1 B3GNT6 FFAR4 SPDEF DUOXA1 JCHAIN MOGAT2 VSIG1

Column: DataSheet1.docx-2-Correlated_Gene
Caption: Click here for additional data file
Genes (192): RBM15B CEP68 ETNK2 DDX42 MED12 ZNF251 PTK7 CAD PAAF1 YTHDC1 PHC1 CEP250 ANKK1 ING5 TSPYL2 PLCG1 FUS ZNF445 TRMT10B WDR19 THRSP FRS3 SPINDOC ARHGEF19 GNAS BCL11A SLC41A3 TMEM63A BCORL1 GDPD5 ESYT3 PHLDB3 NOL8 RPL11 RCN1 SLC5A6 IRF2BP2 DNMT3A ASXL1 SLC2A12 KANK1 RUSC2 NMNAT3 ZBTB49 LGR5 CROCC TGIF2 XPC CSNK1E TTLL1 PROX1 UBTF SART1 ATIC ABHD1 RP9 NOTCH1 PLEKHB1 ZBTB12 RNF20 SMARCC2 POLR1E PABPC4 WNK2 TWNK HSDL1 CUL7 USP11 ZNF517 SETD6 SNTB1 HNRNPH3 CEP131 PHF10 ASIC1 KBTBD6 WRNIP1 RBM4B SORBS1 XRCC1 IDI2 GRIPAP1 LZTS2 NCK2 DTNB LSM14B PATZ1 TOP1MT SMTN RPL37 HDAC5 NKD1 ZXDC CGNL1 ADNP CBX4 ZNF696 SBK1 FAXC RNF216 NRK CADM4 SMYD5 FOXP4 TCEAL4 ODAD4 IGF1R PIP4K2B CDK5RAP2 COX19 SUGP1 CACNA1D TP53BP1 KIF3C CBFA2T2 LRRC2 UBIAD1 ZNF250 TUT4 ZNF875 DHX57 LDLRAD3 ANKH KANSL3 EHMT2 PMFBP1 ZNF202 ZMYM3 CDCA7L RPIA CSNK2A2 NCOA5 DRC4 LRIG1 EIF2B4 GNAZ PRKCSH TSNARE1 ANKRD27 SAFB RNF220 ZNF74 PRPF40B PHKA2 ZSCAN2 SLC6A6 CHD6 ZBTB2 PMS2 SEMA4C INHBB MORC2 VAV2 ZNF629 KCNIP3 DRD2 WWC3 ZNF766 COQ8A ACVR2B NPTXR TFAP4 BCAM CNTRL HNRNPU NFYB FXR1 SETDB1 ZNF638 RTL10 TUT1 PACSIN3 YEATS2 PYCR2 CELSR2 SUPT3H SRCIN1 PRPF6 ZNRF3 YPEL1 PHF20 CDON NUCLEOLIN ZNF84 CNPY3 ILF3 PHYHIP RNF38 WDR35 LARGE2 MAP3K20 MEX3A
